Paper: PMC12056085
Gene lists read by software from the paper's tables and supplementary files (Rummagene). Names were converted to human gene symbols, whatever the organism studied; row order is not kept.

Column: 41598_2025_98507_MOESM1_ESM.xlsx-Table_S1-Back_to_Overview
Genes (476): GRIN3A CDH13 GATA4 PTPN11 NRXN1 A3GALT2 LINGO2 TEX29 ARHGAP28 MACROD2 CADM2 PHETA1 GNL2 PINX1 RTF1 CPNE4 GPN3 RNF103-CHMP3 LHCGR BPTF KIF3B SLC41A1 ARG1 CADPS2 CRTC1 MAST3 QRICH1 S100PBP PDS5B CCSER1 PAFAH1B2 NADK SALL3 CLNK HIVEP1 LMX1B KDM4C ADARB1 YWHAZ FBXL17 PTPRD PCDH9 RAB27B POU2F1 RSU1 STK24 PDE4D DNAJC11 GTF2A1L TRIM35 CUX2 RBBP6 PANK4 STN1 CHFR RPS6KA5 SSH2 MAML3 ANKS1A SKAP1 BAIAP2 IPO9 NPC1 EPHB1 CEP164 ARMC12 SDCCAG8 RPTOR LRRFIP2 C12orf42 EVI5 POU6F2 TNIK DIDO1 SMCO4 SOX7 CTNNA1 STAG1 POU6F1 NCR3LG1 BNIP3L ILRUN MALRD1 H3C12 ADK DMXL2 PKD1L3 TNRC6B PGPEP1 ZNF101 NFIL3 CHMP3 GSK3B SHANK2 GAB2 TFAP2B ARHGAP19 LSAMP GIPR SLC10A7 TOX3 ASIC2 TTC12 PUF60 OPCML LINGO1 SOX5 SIL1 YEATS2 UBR4 AKT3 WNK1 TEPSIN AP3B1 CACNA2D2 PCGF5 MTOR SPHKAP NUP88 MFAP2 PCCB BDNF ADGRL2 IP6K2 RABEP1 DDC KCND3 RTN4RL1 DHX36 FASN TRIM8 ZC3HAV1 IGF2BP1 MAST2 PLEKHG4 ZNF609 TOMM40 KCNJ6 PRKN NLRP1 KLHL32 MC4R GAP43 JADE2 GFPT1 AUTS2 F13B DDI2 DIAPH1 POM121C FLT3 KLF3 ZC3H4 PHF20 TRPC4AP CDYL2 HECTD4 BCL11B PIK3C2G ZBTB35 BTBD9 EIF2B5 CSMD1 PLAGL2 ELP3 CPNE8 OTUD7A CFL1 SLC9B1 EIF4G1 PDILT GALNT16 CCDC92 PKHD1 POC1B DPYD DST CDH22 GRIA1 OLA1 EXT1 ZNF821 CACYBP CALN1 NOL4L RMDN1 SP4 PIGK ARHGAP15 FKBP5 KCNQ5 ZBTB7A TUSC3 HLA-B TRAF3 SMG6 PSD4 NDST3 TUFM UBE2R2 PTPN7 MVP RASA2 SSR2 LEPR SANBR EEF1A2 DCST2 PDXDC1 GRM8 TENM2 ABCD2 TRAP1 FTO FIBCD1 DLGAP4 ADGRB3 PPP2R2C CDKAL1 SLC39A8 BTRC ZNF280D FHIT CADM1 SGCZ GGNBP2 GALC RBFOX1 CBX5 GLRA1 MTIF3 CACNA1D GNAI3 FAM186B UTP4 PC ZCCHC7 NEK6 PAGR1 SHTN1 BRWD1 MAP2K1 RAC1 PBX3 DYNC1I2 AMBRA1 ATXN2 TAOK2 MARK3 TRPS1 SLC9A5 ERC2 FUT8 DNAH10 MACF1 MED23 POU2F2 PDZRN4 NTM PPARG IST1 PRMT7 GNRH2 VPS13C UBXN7 HS6ST3 LMO7 TNRC6A ARAP1 NBEA SLCO3A1 MSI2 PRPF40B CADPS NOL4 CRISP1 PCSK1 USP4 CEP120 TNNI3K ZSWIM5 SLC14A2 OR4X1 MAGI2 ZBTB7C SACK1B GOLGA2 HEG1 NTNG1 CPNE3 LYRM2 RSRC1 RALGPS1 MFAP3 ANKRD28 ZBTB46 NKAIN2 ADCY9 ZSWIM6 CCDC171 SUN1 COG4 ANKRD44 SLIT3 ATXN1L SH3RF3 ANKRD6 AGBL4 SETBP1 CCDC85A ULK4 PACS1 RERE PPP3CA CPSF6 SETD5 IHO1 BBX GALK1 CAST MAP4K4 CACNA1C GTF2I CDC25A P2RX4 CWC27 INVS ZSCAN31 JAZF1 PCDH7 LTO1 PURG CTNNA2 TNKS LOXL4 XKR6 FSTL5 EIF2S2 GLP2R TM6SF2 ESRRA EDEM2 USP34 COL1A2 MRPS14 ITIH1 REEP3 EFTUD2 PRPH2 CNNM2 MLIP KCNH2 MST1R SNX4 VSX1 HOXB5 FPGT-TNNI3K ANKS1B AP1S1 BANK1 HMGB1 NUDCD3 SPOCK1 ZBTB20 PRKD1 KMT2A RBM6 DGKI HDAC7 RTN4 DEFB116 TRIP12 BNC2 GINS1 RGS17 RAB15 DPH6 TRPM3 POC5 SLIT2 FBXL18 CCDC81 BRINP3 UBE2Q2 BACE2 HSD17B12 CHURC1-FNTB SCAPER CDK5RAP3 CELF1 LRP1B ZFHX3 TTC19 ANKRD26 RALY DOCK3 EHMT1 GBE1 HOMER2 PLXNA4 PRKG1 RFLNA RALYL RORA BNIPL PARD3B PRORP WDR20 FOXO3 ADAMTSL3 EBF1 PTPRN RANBP17 MAD1L1 RABGAP1L MAST4 UNCX PIGU ASXL3 FNTB SPATA18 LRP4 NRXN3 CNTNAP2 CRTAC1 KDM1A ZNF385D L3MBTL3 JHY MAP3K3 OGFOD1 TCF7L2 PHACTR1 CSMD2 STON1-GTF2A1L AXIN1 ZNF536 NLRC3 DGKG NCOR1 NBEAL1 SLC9C2 INPP4B GPR61 RELN GNGT1 GRID1 PEPD ABCG2 ANAPC10 GABRB3 KAT8 CDC25C NUP160 EPHA3 ADCY5 C2 GDF5 PATJ MCTP1 TPD52L2 MSL2 CYP21A2 MYH15 HOXB3 LRRC1 SLC25A37 DUSP7 TTLL9 ZDHHC21 NTHL1 ROBO2 GPR139 LDB2 SSBP2 SLC22A3

Column: 41598_2025_98507_MOESM1_ESM.xlsx-Table_S2-Back_to_Overview
Genes (190): SH3PXD2B FFAR4 ITGA9 AFG2A NPR3 DCST2 PIGC C8orf34 SLC22A3 LHCGR CMIP FILIP1L USP3 STX7 RNF185 FAM13A PTPRG NEK4 C1QTNF7 RFX7 GRB10 EYA2 TRIM63 CYTL1 DSTYK SCEL TOP1 CAVIN1 PLCE1 HSD17B6 NR5A2 LYSMD4 COL11A1 RREB1 TFEB COL4A1 C1QTNF3 AIFM2 AKR1C1 ASZ1 THADA SMAD2 BCL2L11 IGF2BP2 RRAS2 PBX1 PNKD SLC39A8 RBL2 ZZEF1 CDKAL1 PALM2AKAP2 ZNF423 COL6A2 CUX1 FAF1 PRIM1 EBF2 MAU2 COL5A3 RSPO3 KDM3B ZMIZ1 ABCA1 FGF1 BCKDHB CDC42EP3 MYO3B NRP1 LITAF LAMA4 DYM ADAMTS10 RAD51B COL24A1 EYA4 FNDC3B ZNRF3 ARL15 ABLIM3 LOXL1 CPED1 MRAS TET2 MAPKBP1 SPOUT1 MEIS1 ABHD15 EPB41L4B ACVR1C HMGXB4 CRADD QTRT1 MEIS2 BCL2 PEPD RFLNA DGKB HSPA4 FKBP4 DNAJA3 COL4A2 RAPGEF3 ITGB8 RAPGEF6 CALCR PAM ZNF678 CLOCK RAPSN CABLES1 CIITA ABHD5 RSBN1L SMAD6 TMEM165 SETBP1 NID2 TSHZ2 JAZF1 EPC1 CNTLN DNM3 MAPT PRR5L PNPLA2 CMSS1 PAPPA2 DGLUCY BMAL2 LTBP2 CD79B SRPK2 HOXC6 CYP19A1 ROBO1 IQCH WSCD2 DENND2B ELL RFX4 MYO9B RUNX1 INSR IL17RD ADAMTS6 PHC1 PLIN1 ZNF75A AFF3 ATAD2B IGFBP3 PPP2R5A VEGFB DGKQ COBLL1 HOMEZ FANCL ZFAT RBPJ COL15A1 IPO8 TBC1D22A PRUNE1 ZNF268 TCF7L2 PPP3R1 ARID4A ADGRD1 SIPA1 ASTN2 MECOM ANAPC2 LAMB1 MLXIPL TLCD2 NFIX DOT1L FN1 TNFAIP8 NUCB2 COL14A1 LMX1A STON1-GTF2A1L PGS1 UQCC1 PEMT L3MBTL3 KLF13 ATG7

Column: 41598_2025_98507_MOESM1_ESM.xlsx-Table_S3-Back_to_Overview
Genes (71): SNX4 BTBD9 CSMD1 TRAF3 CDH13 GRID1 CADM1 DPH6 S100PBP ZNF536 GNGT1 RPS6KA5 PLAGL2 PPARG EHMT1 KDM1A MACF1 CRISP1 KDM4C KMT2A CDKAL1 TUFM PDE4D HIVEP1 LDB2 PEPD JAZF1 NBEA PDILT FHIT TRPS1 ANKRD44 STK24 CLNK F13B TNIK TTLL9 CFL1 CACNA2D2 NOL4 SALL3 H3C12 VPS13C LRP4 STN1 USP4 FTO BCL11B BDNF JADE2 PLXNA4 CAST ELP3 GPR61 DOCK3 POC1B SOX7 MSL2 ANKS1A CDK5RAP3 RPTOR TFAP2B AP3B1 CWC27 PINX1 ZNF385D ANKRD28 NCR3LG1 NKAIN2 ARMC12 REEP3

Column: 41598_2025_98507_MOESM1_ESM.xlsx-Table_S4-Back_to_Overview
Genes (37): AFG2A DNAJA3 SHMT1 DGKQ ZZEF1 KMT5A CD79B HSD17B6 PIAS1 CYP19A1 HHIP CCDC62 IGFBP3 BMAL2 AKR1C1 MYEOV COL14A1 RFX7 ZNRF3 BCL2L11 PAPPA2 CPED1 TRIM63 HIP1R ZNF75A RAD51B FANCL LMX1A THADA CDKAL1 PRIM1 HOMEZ FAM13A HCAR1 FGF1 EYA2 UQCC1

Column: 41598_2025_98507_MOESM1_ESM.xlsx-Table_S5-Back_to_Overview
Genes (40): ZFAT HSPA4 RAPSN CD79B CPED1 SETBP1 RAD51B LMX1A ARID4A HHIP NUCB2 LTBP2 PEPD BCL2L11 RAPGEF6 BMAL2 WSCD2 PRUNE1 PLCE1 RRAS2 RFX7 THADA PAPPA2 PRIM1 CAVIN1 TRIM63 SYNGAP1 AHNAK DGLUCY FANCL FGF1 EYA2 HSD17B6 KMT5A ELL ITGA9 MYEOV RSPO3 PIDD1 SHMT1

Column: 41598_2025_98507_MOESM1_ESM.xlsx-Table_S6-Back_to_Overview
Genes (27): PIAS1 IGFBP3 RUNX1 NFIX RAPGEF3 HSD17B6 IQCH AKR1C1 AFG2A ARID5B CUX1 PNPLA2 HCAR1 FAM13A ZNF664 ASZ1 HIP1R NRP1 CCDC62 PRIM1 SRPK2 COL14A1 C1QTNF7 RFLNA PALM2AKAP2 DGKQ FNDC3B
